Paper: PMC7767399
Source: Rummagene, which extracts columns of genes from supplementary tables. Genes are given as human symbols even where the study used another organism, and not in the table's order.

Column: marinedrugs-18-00661.nxml--Fractions
Caption: duplicate for each sample. The results show the percentage growth of T. b. brucei (**Table 2**)  Anti-trypanosomal activity of A. lanata crude extract and its fractions. (calculated as mean value percentage viability) at different concentrations of 20, 10 and 5 μg/mL. Highlighted fractions showed potent anti-trypanosomal activity using a threshold of less than 50% viability of control at 5 μg/mL20 μg/mLA. lanata extractF1F2F3F4F5F6F7F8F9
Genes (7): ATP5PF F2 F3 F5 F7 F8 F9
